Source: Rummagene, which extracts columns of genes from supplementary tables. Genes are given as human symbols even where the study used another organism, and not in the table's order.

Genes (6): IKZF3, ID2, PEX14, TLR6, BCL6, PLCL1
Column: nihms489582.nxml--eQTL
Caption: We assessed whether these associations were supported in a companion study of allergic sensitization20 (**Table 3**)  Summary of supporting evidence for allergy lociTLR6PLCL1BCL6IKZF3ID2PEX14

Paper: PMC3753407
